Paper: PMC6386196
Source: Rummagene, which extracts columns of genes from supplementary tables. Genes are given as human symbols even where the study used another organism, and not in the table's order.

Column: NIHMS1519914-supplement-6.xlsx-qPCR_Primers-PCR_Primer_Target
Caption: and Primer3 to optimize G/C concentration and melting temperature. Primer sequences are summarized in **Table S7**
Genes (20): APOE, ASCL1, CCND2, CD24, COL11A1, DCX, EPHB1, GAPDH, HOXA2, KCNMA1, MAPT, MEIS1, RAB3C, REST, ROBO2, SCN2A, SPON1, STMN2, STXBP5, ZIC3
